Source: Rummagene, which extracts columns of genes from supplementary tables. Genes are given as human symbols even where the study used another organism, and not in the table's order.

Genes (5): AGT, AGA, DOCK11, MPG, SERPINA1
Column: 13059_2019_1726_MOESM6_ESM.xlsx-Table_S5-Unnamed_2
Caption: was significantly higher in self-renewing hESCs when compared to RA-differentiated cells or EBs (Fig. **6**)  Table S5. tRNA sequencing to quantify inosine levels in differentiated (diff) and self-renewing (self) human embryonic stem cells. (XLSX 26 kb)

Paper: PMC6555954
